Paper: PMC12273201
Gene lists read by software from the paper's tables and supplementary files (Rummagene). Names were converted to human gene symbols, whatever the organism studied; row order is not kept.

Column: 12859_2025_Article_6216.nxml-Table_2-Assign
Genes (6): ATP5PF F2 F3 F5 F7 F8
